Gene lists read by software from the paper's tables and supplementary files (Rummagene). Names were converted to human gene symbols, whatever the organism studied; row order is not kept.

Genes (33): VCP, ECH1, JUN, ACO1, PRDX6, SLC39A7, GOT1, YAP1, CD44, CA9, DLD, AHCY, HSPB1, SLC3A2, ACSL3, DECR1, CDKN2A, ACSL4, MUC1, VDAC2, CARS1, PARK7, KDM3B, IDH1, MTOR, HMGB1, TFRC, NQO1, MAPK1, STAT3, SLC1A5, CBS, PEBP1
Column: 12967_2024_5714_MOESM5_ESM.docx-0-Gene_Name

Genes (33): YTHDC2, PIR, USP11, GSK3B, FANCD2, SESN2, NFS1, EGFR, SCD, CHMP6, SLC39A14, DNAJB6, NF2, TGFB1, WWTR1, AKR1C3, SIRT1, KEAP1, TF, HELLS, GPX4, NEDD4, PHKG2, PTGS2, GSTZ1, SIRT3, SLC38A1, KRAS, CISD1, FTH1, ACSL1, RNF113A, LPCAT3
Column: 12967_2024_5714_MOESM5_ESM.docx-0-Gene_Name_1

Paper: PMC11465826
